Gene lists read by software from the paper's tables and supplementary files (Rummagene). Names were converted to human gene symbols, whatever the organism studied; row order is not kept.

Genes (43): ACTA1, ADCY6, ADGRG6, BICD2, CHRNA1, CHRNB1, CHRND, CHRNG, CNTN1, CNTNAP1, DNM2, DOK7, DPAGT1, DYNC2H1, ECEL1, ERBB3, FLVCR2, GBE1, GLDN, GLE1, KIF5C, KLHL40, KLHL41, LMNA, MEGF10, MTM1, MUSK, MYH3, MYOD1, NEB, NEK9, PHGDH, PIP5K1C, POLG, RAPSN, RYR1, SPEG, SYNE1, TRPV4, TUBB2B, UBA1, ZC4H2, ZMPSTE24
Column: PD-40-1532-s001.docx-0-Gene_symbol
Caption: 43 genes reported to cause fetal akinesia syndrome at the time of analysis (Table **S1**)  Table S1 List of genes associated with FADS  Click here for additional data file

Paper: PMC7756553
